Paper: PMC2917031
Gene lists read by software from the paper's tables and supplementary files (Rummagene). Names were converted to human gene symbols, whatever the organism studied; row order is not kept.

Column: bcr2590-S8.TXT--Gene; bcr2590-S1.TXT--Gene_Symbol
Caption: gene expression levels across tumour samples. This approach identified 470 unique genes represented by **8**  Additional file 8Correlations. Correlations between expression and methylation for all 906 CpG site and oligonucleotide probe pairs  Click here for file
Genes (468): ABCA1, ABCC2, ABCC5, ABL1, ABL2, ACVR1, ACVR1B, ACVR2B, AFF3, AFP, AHR, AKT1, ALPL, AOC3, APBA1, APC, APOC1, APOC2, APP, AR, ARHGAP9, ARHGDIB, ARNT, ASCL1, ASCL2, AXIN1, AXL, BAX, BCAM, BCAP31, BCL2L2, BCL3, BCL6, BCR, BGN, BIRC5, BMP4, BMP6, BMPR2, BRCA1, BSG, BTK, CADM4, CAPG, CASP10, CASP2, CASP3, CASP6, CAV1, CAV2, CAVIN3, CCN2, CCNC, CCND1, CCND2, CCND3, CCNE1, CD2, CD40, CD44, CD81, CD82, CD86, CD9, CDC25B, CDH1, CDH11, CDH17, CDH3, CDK10, CDK2, CDK6, CDKN1A, CDKN1B, CDKN1C, CDKN2A, CDKN2B, CEACAM1, CEBPA, CHFR, CHI3L2, CLDN4, CLK1, COL18A1, COL1A1, COL1A2, COL6A1, COMT, COPG2, CPNE1, CREB1, CREBBP, CRK, CSF2, CSF3R, CSK, CSTB, CTNNA1, CTNNB1, CTSH, CTTN, CYP1B1, DAB2, DAB2IP, DAPK1, DCN, DDB2, DDIT3, DDR1, DDR2, DHCR24, DKC1, DLC1, DLG3, DLK1, DLL1, DNASE1L1, DNMT1, DSC2, DSG1, DSP, DST, DUSP4, E2F5, EDNRB, EFNA1, EFNB1, EGFR, EIF2AK2, ELK3, ELL, ENC1, EPHA1, EPHA2, EPHB2, EPHB3, EPHB4, EPHB6, EPHX1, EPS8, ERBB2, ERBB3, ERCC1, ERCC3, ERCC6, ERN1, ESR1, ESR2, ETS1, ETS2, ETV6, EXT1, F2R, FABP3, FANCA, FANCE, FANCF, FANCG, FES, FGF12, FGF2, FGF8, FGFR1, FGFR3, FLI1, FN1, FOSL2, FRK, FYN, FZD7, G6PD, GABRG3, GAS1, GAS7, GDF10, GFAP, GFI1, GLA, GLI3, GNAS, GPC3, GPX3, GRB10, GRB7, GSTP1, HCK, HDAC1, HDAC11, HDAC5, HDAC6, HDAC7, HFE, HHIP, HIC1, HIF1A, HLA-DOA, HLA-DPA1, HLA-DPB1, HLA-F, HOXA11, HOXA5, HOXB2, HPN, ICA1, ICAM1, ID1, IFNGR1, IFNGR2, IGF1R, IGF2, IGF2R, IGFBP2, IGFBP3, IGFBP5, IGFBP6, IGFBP7, IHH, IL11, IL16, IL17RB, IL18BP, IL1RN, IMPACT, INHA, INSR, IRF7, ITGA2, ITGA6, ITGB1, ITGB4, ITPR2, ITPR3, JAG1, JAG2, JAK3, JUNB, KDSR, KIT, KLF5, KLK10, KRT13, L1CAM, LAMB1, LAMC1, LAT, LCK, LIG3, LIG4, LIMK1, LMO2, LMTK1, LMTK2, LOX, LRRC32, LTA, LTB4R, LYN, MAF, MAGEL2, MALT1, MAPK12, MAPK14, MAPK9, MAS1, MATK, MBD2, MC2R, MCC, MCF2, MCM6, MECOM, MECP2, MET, MFAP4, MGMT, MKRN3, MLF1, MLH1, MLH3, MLLT6, MMP10, MMP14, MMP2, MMP7, MSH2, MSH3, MST1R, MTA1, MUC1, MXI1, MYB, MYBL2, MYCL, MYCN, MYH11, MYLK, MYOD1, NBL1, NDN, NEO1, NES, NFKB1, NFKB2, NGF, NGFR, NID1, NNAT, NOTCH1, NOTCH3, NOTCH4, NPY, NQO1, NR2F6, NRAS, NTRK3, ODC1, OGG1, ONECUT2, OPCML, PARM1, PARP1, PAX6, PCDH1, PDGFB, PDGFRA, PDGFRB, PEG10, PHLDA2, PIK3R1, PKD2, PLAT, PLAU, PLAUR, PLS3, PLSCR3, PODXL, PPARD, PRDM2, PRKAR1A, PRSS8, PSIP1, PTCH2, PTGS1, PTGS2, PTH1R, PTHLH, PTK2, PTK2B, PTK7, PTPN6, PTPRF, PTPRG, PURA, PXN, PYCARD, RAB32, RAD50, RAD54B, RAF1, RARA, RASSF1, RBL2, RBP1, RET, RHOC, RHOH, RIPK1, RIPK4, ROR2, RRAS, RUNX3, S100A4, SEMA3B, SEMA3C, SEMA3F, SEPTIN5, SEPTIN9, SERPINA5, SERPINE1, SFN, SFRP1, SGCE, SH3BP2, SHB, SHH, SIN3B, SKI, SLC22A3, SLC67A1, SLIT2, SMAD2, SMAD4, SMARCA4, SMO, SNCG, SOD3, SOX1, SOX2, SPARC, SPDEF, SPI1, SPP1, SRC, ST6GAL1, STAT5A, STK11, SYK, TAL1, TCF4, TCF7L2, TERT, TES, TESK2, TFE3, TFF1, TFPI2, TFRC, TGFB1, TGFBI, TGFBR3, THBS1, THBS2, THY1, TIAM1, TIE1, TIMP1, TIMP2, TIMP3, TJP1, TJP2, TK1, TM7SF3, TMEFF1, TMEM63A, TMPRSS4, TNC, TNFRSF10A, TNFRSF10B, TNFRSF1A, TNFRSF1B, TNFSF10, TP73, TRDMT1, TRIM29, TRIP6, TRPM5, TSC2, TSG101, TUBB3, TUSC3, TWIST1, UBA52, VAMP8, VAV1, VAV2, VBP1, VCAN, VEGFB, VIM, WNT1, WNT10B, WNT2, WNT5A, XPC, XRCC1, ZAP70, ZIM3, ZNF264
